Gene lists read by software from the paper's tables and supplementary files (Rummagene). Names were converted to human gene symbols, whatever the organism studied; row order is not kept.

Genes (80): ADA, ARTN, AXIN1, CASP8, CCL11, CCL19, CCL2, CCL20, CCL23, CCL25, CCL28, CCL3, CCL4, CCL7, CD244, CD274, CD40, CD5, CD6, CD8A, CDCP1, CSF1, CST5, CX3CL1, CXCL1, CXCL10, CXCL11, CXCL5, CXCL6, CXCL8, CXCL9, DNER, FGF19, FGF21, FGF23, FGF5, GDNF, HGF, IL10, IL10RA, IL10RB, IL12B, IL13, IL15RA, IL17A, IL17C, IL18, IL18R1, IL2, IL20, IL20RA, IL24, IL2RB, IL33, IL4, IL5, IL6, IL7, KITLG, LIF, LIFR, LTA, MMP1, MMP10, NRTN, OSM, S100A12, SIRT2, SLAMF1, STAMBP, SULT1A1, TNF, TNFRSF11B, TNFRSF9, TNFSF10, TNFSF11, TNFSF12, TNFSF14, TSLP, VEGFA
Column: S2056472424007944sup001.docx-0-Proteins

Genes (74): ADA, ARTN, AXIN1, CASP8, CCL11, CCL19, CCL2, CCL20, CCL23, CCL25, CCL28, CCL3, CCL4, CD244, CD274, CD40, CD5, CD6, CD8A, CSF1, CST5, CXCL1, CXCL10, CXCL11, CXCL5, CXCL6, CXCL8, CXCL9, DNER, FGF23, FGF5, GDNF, HGF, IL10, IL10RA, IL10RB, IL12B, IL13, IL15RA, IL17A, IL17C, IL18, IL18R1, IL2, IL20, IL22RA1, IL24, IL2RB, IL33, IL4, IL5, IL7, KITLG, LIF, LIFR, LTA, MMP1, NRTN, OSM, PA2G4, S100A12, SIRT2, SLAMF1, STAMBP, SULT1A1, TNF, TNFRSF11B, TNFRSF9, TNFSF10, TNFSF11, TNFSF12, TNFSF14, TSLP, VEGFA
Column: S2056472424007944sup001.docx-3-Names

Paper: PMC11698180
